Gene lists read by software from the paper's tables and supplementary files (Rummagene). Names were converted to human gene symbols, whatever the organism studied; row order is not kept.

Genes (29): ASXL1, ASXL2, BRAF, CBL, CREBBP, CSF3R, CUX1, DNMT3A, EP300, EZH2, IDH2, KDM6A, KIT, KRAS, MPL, NRAS, PHF6, PPM1D, PTEN, RAD21, RUNX1, SF3B1, SH2B3, SRSF2, STAG2, TET2, TP53, U2AF1, ZRSR2
Column: BNEO_NEO-2026-001146-mmc1.pdf-3-Unnamed_0

Paper: PMC13760372
